Paper: PMC4859332 (part 2 of 5)
Gene lists read by software from the paper's tables and supplementary files (Rummagene). Names were converted to human gene symbols, whatever the organism studied; row order is not kept.

Column: mmc1.xlsx-human_SIG-TCA_CYCLE_AND_RESPIRATORY_ELECTRON_TRANSPORT; mmc1.xlsx-murine_SIG-TCA_CYCLE_AND_RESPIRATORY_ELECTRON_TRANSPORT
Caption: Supplementary material
Genes (129): IDH2, MT-CO2, ATP5PB, ETFB, PDPR, IDH1, ACO2, UQCR11, MT-CO3, OGDH, ATP5MF, CYCS, MT-CO1, ATP5ME, SDHD, NDUFA6, NDUFS1, ATP5MC1, NDUFV3, NDUFA8, NDUFB1, PDP2, ATP5PO, UCP2, NDUFS7, NDUFC1, NDUFS6, MT-ATP6, SDHC, NDUFB10, NDUFA12, NDUFB8, SLC16A8, NDUFV2, ATP5F1A, NDUFA7, NDUFA9, ATP5F1E, COXFA4, NDUFS3, NDUFB9, COX5A, PDHA1, ATP5PD, MT-ND4L, PDK1, SLC16A3, SUCLG2, SUCLG1, CS, IDH3G, NDUFA5, MT-ND4, NDUFA10, PDHB, UQCRH, NDUFB6, ATP5F1D, MT-ND1, UQCRC1, NDUFAB1, NDUFB5, SDHB, NDUFB2, NDUFB7, LDHA, NDUFS8, IDH3A, ETFDH, NDUFA1, SUCLA2, COX4I1, MT-ND2, NDUFS5, PDK3, COX8A, COX7B, UQCRHL, ATP5F1C, SDHA, SLC16A1, COX6C, MT-ND6, NDUFB3, MDH2, ETFA, BSG, NDUFV1, D2HGDH, NDUFA2, LDHB, NDUFA11, FH, NDUFS2, UQCRQ, CYC1, ADHFE1, NDUFA13, NDUFA3, COX6B1, UQCRB, UQCRC2, DLAT, DLD, COX7C, MT-ND3, ATP5F1B, ATP5PF, UQCRFS1, PDP1, COX7A2L, PDK4, PDK2, COX6A1, UCP1, MT-ND5, COX5B, UCP3, NDUFC2, MT-CYB, L2HGDH, NDUFS4, MT-ATP8, DLST, NNT, NDUFB4, ATP5MG, IDH3B, PDHX

Column: mmc1.xlsx-human_SIG-CHOLESTEROL_BIOSYNTHESIS; mmc1.xlsx-murine_SIG-CHOLESTEROL_BIOSYNTHESIS
Caption: Supplementary material
Genes (22): NSDHL, GGPS1, IDI1, TM7SF2, LBR, CYP51A1, IDI2, DHCR24, DHCR7, FDPS, HMGCS1, LSS, EBP, SC5D, MVK, MSMO1, MVD, HMGCR, SQLE, FDFT1, HSD17B7, PMVK

Column: mmc1.xlsx-human_SIG-GLYCOLYSIS; mmc1.xlsx-murine_SIG-GLYCOLYSIS
Caption: Supplementary material
Genes (27): GAPDHS, PFKFB3, PFKFB2, PFKFB1, ALDOC, PFKL, ENO1, PKM, GPI, PKLR, TPI1, ENO3, PPP2CA, ENO2, PGAM2, PPP2CB, PGAM1, PFKP, PPP2R5D, PPP2R1B, ALDOA, PGK1, PPP2R1A, PFKM, GAPDH, PFKFB4, ALDOB

Column: mmc1.xlsx-human_SIG-INFLUENZA_VIRAL_RNA_TRANSCRIPTION_AND_REPLICATION; mmc1.xlsx-murine_SIG-INFLUENZA_VIRAL_RNA_TRANSCRIPTION_AND_REPLICATION
Caption: Supplementary material
Genes (101): RPL24, RPS15A, RPL3L, RPL7, RPL26L1, RPS19, RPS21, GTF2F2, POLR2D, POLR2B, RPL35A, RPS2, POLR2I, RPL34, GRSF1, POLR2G, RPS23, RPS24, RPS4X, RPS20, RPL12, FAM153A, RPL3, RPS25, RPS15, RPL7A, RPS4Y1, POLR2A, RPL36, RPS8, RPS27, RPL18A, RPL5, RPL26, POLR2F, RPL23, RPLP1, RPL27A, DNAJC3, RPS17, RPS14, RPSA, RPL4, RPS3, RPL8, RPL39, HSP90AA1, RPLP2, RPS9, GTF2F1, RPL22, RPL30, RPS29, RPL38, RPL18, RPL36A, POLR2L, RPL13A, UBA52, RPS27A, RPL14, RPL37A, RPL13, RPS26, RPL32, POLR2J, RPS12, RPS3A, RPLP0, RPL10, RPS11, RPL15, RPL29, RPL21, RPL17, RPL9, RPL41, RPS28, RPS10, IPO5, RPL28, RPL37, RPL35, RPS5, RPS18, RPL11, RPL23A, POLR2E, RPL27, RPS7, RPS13, RPL6, RPL19, RPL10A, POLR2K, RPS16, RPL31, POLR2H, FAU, RPS6, POLR2C

Column: mmc1.xlsx-human_SIG-ER_PHAGOSOME_PATHWAY; mmc1.xlsx-murine_SIG-ER_PHAGOSOME_PATHWAY
Caption: Supplementary material
Genes (58): PSMB4, SEC61A2, PSMD11, PSMD14, PSMC1, PSMA7, PSME2, PSMB7, HLA-C, PSMA8, RPS27A, HLA-F, B2M, PSMB2, PSMD1, UBA52, TAP2, PSMB10, PSMB1, PSMA3, PSMA1, PSMC3, HLA-B, PSMF1, PSMD2, SEC61B, PSMB5, PSMB3, PSMA2, PSMD6, PSMD7, SEC61G, HLA-A, PSMB6, PSMD4, PSMC5, HLA-G, PSMC6, PSMC2, PSMC4, SEC61A1, PSMA4, PSMA6, PSMB9, PSMA5, PDIA3, PSMD10, PSME4, PSMD12, PSMD13, PSMB8, PSMD3, PSMD9, PSMD5, PSMD8, CALR, PSME1, TAP1

Column: mmc1.xlsx-human_SIG-CROSS_PRESENTATION_OF_SOLUBLE_EXOGENOUS_ANTIGENS_ENDOSOMES; mmc1.xlsx-murine_SIG-CROSS_PRESENTATION_OF_SOLUBLE_EXOGENOUS_ANTIGENS_ENDOSOMES
Caption: Supplementary material
Genes (46): PSME4, PSMB1, PSMB5, PSMB4, PSMD11, PSMD7, PSMC2, PSMD9, PSMD4, PSMA7, PSMC5, MRC1, PSMC6, MRC2, PSME2, PSMA2, PSMD6, PSMB10, PSMC3, PSMD14, PSMB6, PSMB9, PSMD2, PSMD12, PSMA6, PSMF1, FCGR1A, CD207, PSMD8, PSME1, PSMB8, PSMD3, PSMB3, PSMD13, PSMD5, PSMD1, PSMA5, PSMA1, PSMB7, PSMD10, PSMB2, PSMA8, PSMA4, PSMA3, PSMC1, PSMC4

Column: mmc1.xlsx-human_SIG-ANTIGEN_PROCESSING_CROSS_PRESENTATION; mmc1.xlsx-murine_SIG-ANTIGEN_PROCESSING_CROSS_PRESENTATION
Caption: Supplementary material
Genes (71): HLA-B, PSMC1, PSMD8, SEC61B, SEC61A1, PSMB3, PSMB4, PSMD7, PSMD12, PSMB7, PSMB8, PSMD14, CD36, PSMA5, PSMA7, PSME2, PSMA6, CYBA, TAP1, NCF2, PSMA1, PSMD3, TAP2, CYBB, PSMC6, PSMA4, PSMD11, PSMD10, PSMB2, PDIA3, PSMD6, ITGAV, PSMC2, HLA-C, LNPEP, PSMA2, PSMA3, PSMD5, NCF4, PSMD13, HLA-F, MRC2, CALR, HLA-G, MRC1, PSMD9, SEC61G, B2M, FCGR1A, PSMF1, PSMD1, SEC61A2, UBA52, PSME4, PSMB6, PSMD4, PSMD2, PSMB9, PSMB10, RPS27A, PSMC4, CTSS, PSMB5, PSMC3, PSMA8, PSME1, ITGB5, PSMB1, CD207, PSMC5, HLA-A

Column: mmc1.xlsx-human_SIG-ANTIGEN_PROCESSING_UBIQUITINATION_PROTEASOME_DEGRADATION; mmc1.xlsx-murine_SIG-ANTIGEN_PROCESSING_UBIQUITINATION_PROTEASOME_DEGRADATION
Caption: Supplementary material
Genes (199): ELOC, UBE2L6, ZBTB16, SKP1, RBX1, SMURF2, PRKN, LRSAM1, ANAPC7, LRRC41, ARIH2, UBE2G2, UBE2G1, ANAPC2, ANAPC10, PSMD11, UBA3, MKRN1, ATG7, UBE2L3, UBE2E2, SPSB4, FBXW8, LNPEP, KLHL13, UBE2S, PSME1, ASB13, TRIM36, TRIM32, PSMD2, UBE2H, PSMB8, PSMF1, UBE3B, UBA6, PSMD7, PEDS1-UBE2V1, ANAPC4, RNF6, PSMC4, ELOB, TRIM21, ASB16, ANAPC13, ASB4, UBE2W, CBLB, ANAPC1, CDC20, GAN, FBXO2, RNF182, KLHL20, TRIM63, BTRC, CUL3, PSMA5, STUB1, RNF138, PSMC2, UBE2Q2, UBE3C, HERC2, UBR2, PSMD1, RNF220, ASB5, PSMA1, ASB9, FBXO17, FBXO44, CDC34, PSMC1, PSMA2, SMURF1, UBOX5, KEAP1, KLHL9, PSMD12, UBE2K, ASB1, SPSB1, TRIP12, PSME2, PSMD3, ASB7, UBE2J1, NPEPPS, VHL, UBE2Q1, PSMB1, CDC26, RCHY1, PSMC6, UBE3A, UBE2V2, UBA52, LRR1, UBE2U, PSMA8, PSMD13, ASB3, CUL7, PSMC3, PSMB4, WSB1, FBXW11, TRIM37, WWP1, HECTD3, SPSB2, ANAPC5, PSMD8, UBA5, UBE2D4, ASB12, FBXO4, RNF144B, PSMB5, PSMD4, PSMC5, PSMB2, SOCS1, PSMB10, UBE2R2, UBA2, CDC16, DZIP3, UBA7, UBA1, PSMD5, ASB2, CUL5, PSMB7, PSMB9, CUL2, FBXO6, UBE2D3, RBCK1, PSME4, UBE2J2, RNF34, CDC23, ASB17, UBR4, UBE2D2, PSMD14, FBXW7, TPP2, UBE2Z, RNF4, PSMA6, TRIM11, PSMD9, UBE2F, UBE4A, CDC27, SOCS3, HUWE1, PSMA4, PJA1, PSMA3, PSMA7, ASB11, BLMH, RPS27A, ANAPC11, ASB15, ASB6, TRIM9, DCAF1, RNF123, UBE2M, DET1, NEDD4, RNF41, UBE2E1, PSMD6, PSMB3, UBE2A, UBR1, UBE2O, FBXO3, PSMB6, UBE2N, UBE2E3, ASB8, PSMD10, UBE2C, CUL1, DTX3L, PJA2, UBE2B, SKP2, FBXO27, SAE1, RNF25, UBE2D1

Column: mmc1.xlsx-human_SIG-CLASS_I_MHC_MEDIATED_ANTIGEN_PROCESSING_PRESENTATION; mmc1.xlsx-murine_SIG-CLASS_I_MHC_MEDIATED_ANTIGEN_PROCESSING_PRESENTATION
Caption: Supplementary material
Genes (235): UBE2S, PSMA1, LRSAM1, UBA52, ASB11, UBA1, UBR4, UBE2G1, SMURF1, FCGR1A, PSMC4, ANAPC1, FBXO6, RNF34, UBE2K, CD36, CBLB, ASB9, PSMC3, ASB3, PSMC5, HUWE1, SEC13, PSMD3, PSMF1, RBCK1, UBR1, UBE2A, CDC26, ASB7, UBR2, FBXO44, CYBB, HLA-G, SEC61A1, UBE3C, PSMB5, STUB1, PSME1, UBE2C, ELOB, CDC23, UBE2E3, PSMC6, RCHY1, SKP2, RNF123, TRIM32, KEAP1, UBE2Z, ASB15, CUL2, CUL3, CDC20, TRIM37, CYBA, VHL, LRR1, PSMD6, UBE2L6, MKRN1, ASB17, UBA3, PSMB1, SEC24B, PSMA8, HSPA5, PSME4, UBE2F, CDC16, PSMD8, PSMD2, UBE2H, SEC24D, PSMB8, FBXO3, PRKN, PSMD9, PSMD7, UBE2B, SKP1, TRIM9, SPSB2, KLHL20, ANAPC5, CUL5, ANAPC10, PSMD12, B2M, ITGAV, ANAPC13, RNF25, PJA1, PSMA3, UBA7, CUL7, KLHL9, FBXO27, UBE2L3, HLA-B, RNF144B, SAR1B, ELOC, TAP2, SMURF2, PSMD13, UBE2M, PSMB2, HLA-F, UBA6, RNF41, HLA-C, ZBTB16, PSMB6, PJA2, TAP1, RNF6, UBE2Q1, PSMD10, ASB2, FBXO2, ATG7, UBE2V2, SOCS3, UBE3A, SEC31A, ARIH2, SEC61A2, ASB16, TRIP12, UBE2D2, PSMD4, FBXW8, UBOX5, FBXW7, ERAP1, UBE2D1, PSMA5, UBE2G2, CDC27, PSMD5, UBE2E1, BTRC, FBXW11, SPSB4, PSMD14, RNF4, GAN, ANAPC4, ASB8, CUL1, SEC23A, NPEPPS, NCF2, RNF220, FBXO4, HECTD3, SOCS1, FBXO17, UBE2U, UBE2W, PSMC1, TRIM21, UBE2J1, TRIM11, DET1, UBE2E2, ANAPC2, BLMH, UBE2D4, RNF138, MRC1, TRIM63, PSMA2, UBE2R2, ASB1, RBX1, HERC2, DZIP3, KLHL13, TRIM36, PSMB10, PSMB4, PSMD1, PSMB3, ASB12, UBA2, CD207, CDC34, HLA-A, PSMA6, WWP1, ITGB5, DTX3L, LNPEP, PSMA7, DCAF1, ASB4, PSMA4, NCF4, PSMB7, PDIA3, CALR, ASB5, UBA5, PSMD11, WSB1, SEC24C, ASB13, RPS27A, UBE4A, SEC61B, SAE1, LRRC41, SEC61G, UBE3B, SPSB1, CTSS, UBE2Q2, ANAPC7, TPP2, RNF182, PEDS1-UBE2V1, ANAPC11, PSMC2, CANX, UBE2D3, UBE2J2, PSME2, MRC2, UBE2O, NEDD4, UBE2N, ASB6, PSMB9

Column: mmc1.xlsx-human_SIG-ANTIGEN_PRESENTATION_FOLDING_ASSEMBLY_AND_PEPTIDE_LOADING_OF_CLASS_I_MHC; mmc1.xlsx-murine_SIG-ANTIGEN_PRESENTATION_FOLDING_ASSEMBLY_AND_PEPTIDE_LOADING_OF_CLASS_I_MHC
Caption: Supplementary material
Genes (20): TAP1, HLA-A, B2M, HLA-F, SEC24C, HLA-C, TAP2, SEC24D, SEC31A, SAR1B, HSPA5, SEC23A, SEC24B, ERAP1, CANX, PDIA3, CALR, HLA-G, HLA-B, SEC13

Column: mmc1.xlsx-human_SIG-MHC_CLASS_II_ANTIGEN_PRESENTATION; mmc1.xlsx-murine_SIG-MHC_CLASS_II_ANTIGEN_PRESENTATION
Caption: Supplementary material
Genes (91): DYNLL2, CANX, CTSO, HLA-DQA2, SPTBN2, DCTN5, DNM1, CTSF, AP1S1, DYNLL1, HLA-DRB3, KLC1, DCTN3, KLC4, ACTR1A, CTSC, HLA-DPA1, CD74, AP2M1, RILP, KIF4A, HLA-DMA, SEC13, SEC24D, KIF22, DNM2, SEC31A, KLC3, CLTC, DYNC2LI1, CTSS, DYNC1I1, KIF2B, KIF18A, KIF15, KIF2C, HLA-DQA1, KIF3C, HLA-DPB1, DYNC2H1, ARF1, KIF3B, AP1B1, RACGAP1, ACTR1B, HLA-DOB, KIF4B, AP1S2, SH3GL2, HLA-DRB5, KIF20A, HLA-DMB, OSBPL1A, CTSB, CTSD, AP2B1, DCTN6, AP1M2, DYNC1LI2, CTSA, SAR1B, AP2S1, SEC24B, DYNC1H1, CTSH, CTSL, CLTA, SEC24C, AP2A2, KIF2A, KIF26A, KIF5A, KLC2, DCTN2, DCTN1, KIF23, SEC23A, RAB7A, AP2A1, DCTN4, KIF5B, DYNC1I2, AP1G1, AP1M1, KIF11, CTSV, LGMN, KIFAP3, HLA-DRB1, HLA-DOA, CTSK

Column: mmc1.xlsx-human_SIG-CELL_CYCLE; mmc1.xlsx-murine_SIG-CELL_CYCLE
Caption: Supplementary material
Genes (392): RSF1, POLA1, CDK5RAP2, TUBGCP6, PSMD14, CUL1, ATM, BRCA1, GINS4, DCTN3, PPP2R2A, CEP250, SKP2, TUBGCP5, CEP41, PSMD6, POLD3, CENPP, H4C3, H4C15, FBXO5, SGO1, RPS27, CDC27, CCND1, CEP290, ANAPC11, SPC24, E2F2, POLE2, PSMF1, H2BC13, SDCCAG8, CDC6, SMARCA5, TYMS, SYCP1, CENPH, PSMD9, POLD2, KIF18A, PSMB5, H2BC5, CENPA, PCNT, RPA3, SMC1A, CEP192, PPP2R5C, DNA2, KIF2A, ORC3, LIN54, MCM5, YWHAG, PSMB10, CDKN1B, RAD17, ANAPC2, CCNB2, PPP1CC, H2BC1, PSMC3, RPA1, H4C12, MCM8, ANAPC1, UBE2E1, AKAP9, PSMD12, FKBP6, RBL1, PPP2CA, PSMB7, RPA4, STAG1, ATRIP, HJURP, ERCC6L, SUN2, CDC25B, H2AC6, NEK2, NINL, DYNC1I2, CDKN2C, PSMC5, CLASP1, BIRC5, MCM6, H2BC12, INCENP, PSMA4, PSMC6, RAD9A, CHEK2, REC8, PLK4, ZW10, CEP57, RB1, PSMD1, HUS1, CCNE1, RPS27A, H4C5, TUBB4A, H2BC15, DBF4, SYCP3, NUMA1, GORASP1, CSNK1E, TUBB, CDK6, SKP1, KIF20A, SMC1B, CENPU, TAOK1, PSMD4, RUVBL2, SEC13, H2AZ1, OFD1, ANAPC4, CDC26, PSMA1, RAD21, CENPQ, TUBG2, CENPL, H2BC11, CDT1, H2BC21, PLK1, PSME4, BTRC, H2BC17, MCM7, PSMA2, RBL2, ZWILCH, TERF2, XPO1, STAG2, CENPO, E2F4, CDCA8, RBBP7, YWHAE, TUBA1A, CEP43, HAUS2, H4C14, LIN52, CDC23, H2AX, AHCTF1, COP1, H4C13, CHEK1, TUBB4B, RPA2, POLD1, DCTN1, CLIP1, CDC16, MIS18BP1, CENPT, PPP2R5D, H3-4, OIP5, SYNE1, RFC4, RFC5, PPP2R5E, ATR, ORC2, TINF2, B9D2, PMF1, CDC20, PTTG1, H4C11, CKS1B, PSMB8, AURKA, PRKACA, CEP135, NUF2, CDKN2B, RANGAP1, UBE2D1, ALMS1, CDK1, HDAC1, PSMB2, H4C8, MYC, UBA52, H4C6, DKC1, PSMC2, CCND3, CEP76, ORC5, TERF1, PSMA6, NUP85, CCND2, TUBG1, PPP2R1B, PAFAH1B1, BUB1B, H2AC18, CCNA2, TERT, UBE2I, DCTN2, H2AC14, MDM2, NUP133, LIG1, CENPM, PPP2R5B, ANAPC10, KIF23, NEDD1, MAD2L1, H2AC19, DHFR, PSME1, DYNC1H1, ZWINT, SSNA1, CDC25A, PRIM2, PSMD5, ACD, NDC80, RANBP2, H2BC14, CNTRL, PSMB9, CDKN1A, PCNA, PSMA5, CPAP, PSMD2, CENPN, H4C2, NUDC, SYNE2, SPC25, PSMC1, LMNA, BUB3, POLE, NHP2, RBBP4, STAG3, CDC45, PSMA8, TUBGCP3, H2BC26, CCNA1, PSMD10, ACTR1A, FEN1, TUBGCP2, HSP90AA1, GMNN, CENPI, H4C16, ORC4, LIN9, PSMD7, PPP2CB, NUP37, H2BC9, CSNK1D, CCNE2, CCNH, KNTC1, CDC14A, ANAPC7, UBE2C, CDKN2D, ANAPC5, MCM2, AURKB, TEX12, PRIM1, TK2, CEP164, GINS1, PCM1, MIS18A, CENPK, GINS2, SEH1L, CEP63, PSMD3, PRKAR2B, POLA2, MNAT1, H2AC20, MYBL2, POLD4, MAX, PSMC4, PSMB3, WEE1, KIF2B, ITGB3BP, H2AC8, PSMA7, TP53, DSN1, RFC3, E2F1, PSMD13, TFDP1, PPP2R1A, NUP107, TUBA4A, MCM10, PKMYT1, PSMB1, WRAP53, CDK2, SYCP2, CDK7, NSL1, MAPRE1, MCM4, H2BC3, H2AC7, ORC1, CKAP5, MIS12, LMNB1, POT1, MAD1L1, PPP2R3B, SKA1, TERF2IP, CDC7, H4C9, PSMB4, RCC2, CDK4, NUP43, H4C1, SGO2, E2F5, PPP2R5A, LIN37, SPDL1, CENPC, HSPA2, DYNLL1, CEP70, CDC25C, DIDO1, PSMA3, CDKN2A, PSMD8, RFC2, PSMD11, RRM2, KNL1, H4C4, NDEL1, BUB1, DYRK1A, ORC6, KIF2C, MCM3, PSME2, CCNB1, CEP72, NPM1, RAD1, SKA2, CETN2, RUVBL1, PSMB6, SMC3, E2F3, H2AC4

Column: mmc1.xlsx-murine_SIG-pDC
Caption: Supplementary material
Genes (348): SEMA4B, ATP2A3, XKRX, ADPGK, TRAPPC5, TMEM163, CXCR3, H2BC21, BCL7A, ABLIM1, SNX29, JAML, TEX2, HES6, CCR9, SCRN1, FADS2, CALCOCO1, LYRM4, PRPS2, WFS1, CETN2, TRAPPC2L, PLXDC1, SPNS3, CARMIL1, ADAM11, LIFR, BLNK, PPIF, SLC25A12, TMCO6, SLC30A5, TRIB1, RPGRIP1, ECD, SMS, UPB1, KRTCAP2, CCR5, NME3, SRL, PPDPF, YIPF5, NDUFS7, SLCO4A1, ARMCX2, EPHB2, ECH1, PRKCA, GTF2I, CIB1, DAD1, CLEC10A, LGALS1, BCL11A, MGST2, PDE7A, CD37, GPR174, TFRC, GIMAP6, ERGIC1, KLHL6, CD8B, GNA11, TNFAIP8, CHST15, SLA2, CARMIL2, PSMB2, FYN, MVB12A, CACNA1D, ALKAL1, CD69, PPM1L, PTBP1, CTSO, CDS1, RAI1, B3GNT8, TMEM203, TBXA2R, RELL1, KDR, ORAI2, BTD, IFT38, SH2B2, CRACR2A, BCR, NUCB2, KBTBD11, ATP1B1, PIK3IP1, PAQR5, ERMAP, CORO7, ADORA3, LEPROTL1, LYNX1, TRMT2A, OBSCN, HHEX, RAD9B, DDX51, HSD11B1, SLAMF9, RFK, CARD6, ABHD17B, SRGAP3, MRPL52, SLC25A53, BST2, PELI2, METTL4, CD96, CNP, RNF220, RAI2, SLC49A4, LY6S, MYH13, PAFAH1B3, RHOBTB2, DCTN6, SLAIN1, SPCS2, ABCA5, TMEM147, ABHD17A, TRAM1, DUSP9, GPR162, KLK1, LY6G5B, LRP8, CXXC5, RGP1, SLC41A2, TSPYL4, JAKMIP1, PRR5, RBX1, PKIG, PTPRS, ABHD6, CD4, HOXA5, TMED3, SLF1, GPR155, TCF4, CREB3, ABHD15, FAM117A, TIMCC, RALGPS2, GNE, RAB33B, SLAMF6, ORAI3, CEP192, RMND5B, KMO, OPN3, GIMAP1, PNCK, PML, ATP2A1, TUBGCP5, BHLHA15, XRCC6, BSCL2, SURF4, HDAC5, SERP1, BET1, ZDHHC13, EDEM2, PPM1E, AFF3, HM13, GAPT, PIM2, TMEM229B, PGLS, COX8A, PLTP, COX6A2, ETS1, PTAR1, REXO2, RIPOR2, BTRC, SLC66A3, FAM3C, COPS4, SLC29A3, CLYBL, L3MBTL3, B3GALT5, ELOVL6, MRPS26, MAN2A2, DHCR7, GRM8, SLC27A1, EBPL, TET1, RPL31, ZC3H12B, GRAP, HAAO, CORO2A, SVBP, DMAC2, RPS6KA1, DNAJC19, LY6K, ATM, RBM15B, NEK1, FGFR1OP2, LPGAT1, RUNX2, PGAM2, CYB561A3, PTPRF, TLR9, RNASE6, SETD7, SPCS3, IFI44, RNASEK, PTP4A3, GRIA3, TOR2A, ZCCHC24, OSTM1, KLHL42, KHK, TIGIT, HAVCR1, FKBP2, RTL6, RTN4RL1, SLC39A14, GPR171, CTSL, CD180, LGALS4, ZNRD2, TAPT1, RGS18, CD79B, ITGB3, RALGPS1, DNTT, MCTP2, SNX18, RNF122, CNPY2, NPC1, CYTH4, NOTCH1, LY6D, ANAPC5, ST8SIA4, ZCCHC18, NCALD, CLPB, MAN1C1, JAGN1, PTPRCAP, TBCEL, CD7, GCOM1, PHLPP2, GATD1, TSC22D1, PLOD2, SIT1, NEMP2, STAMBPL1, IGF1R, HS3ST1, POLR2L, FGGY, TMEM221, SPIB, SPIN1, CDK5RAP3, PARN, JPT1, ZFP1, CD300C, S100A9, PSPH, EMP3, KYNU, MAP3K19, EEPD1, FCRLA, LEFTY1, GPM6B, GALK1, PIR, MGAT1, TCF12, EYA1, FOXRED2, PTCH1, MEF2C, S1PR4, DDOST, RASAL3, PLXDC2, JADE1, IL17RB, DCAF1, ADK, LAIR1, ANKRD28, PACSIN1, EXOSC4, TXNDC5, HPSE, RIOX2, PLEKHM3, CDC14B, NDUFC1, LAG3, CHDH, CARD11, CTSW, CLCN5, PPP1R14B, LDHB, DLL4, GEMIN8, RAC2, PDPK1, PDZD4, FOXR1, USP11

Column: mmc1.xlsx-murine_SIG-SK_LC
Caption: Supplementary material
Genes (481): TMEFF1, IL1R2, CREM, OCIAD2, MSMO1, CDC50B, NPBWR1, FAM110C, RASL11B, TTC39C, MPP7, TNFRSF19, HLF, ATP6V0A4, TMEM41B, SBSN, JMY, FABP6, ATP1B2, KDM2B, GJB3, NR4A3, YOD1, MFAP3L, KLK11, CBARP, POU2F3, STARD4, EPRS1, KPNA1, ASNS, PALMD, KRT1, KAZALD1, CD72, SLC36A2, STAC, PAWR, LAMB3, NIBAN2, DSG3, GEM, CLIP4, DENND2C, LMNA, FOXQ1, HSPA2, SH3RF2, MMP3, ZYG11B, PTPN13, CRLF1, VIPR1, MYO6, ISY1, MSX2, SLC68A1, CD109, DNAJB1, DEFB1, WWTR1, PKP3, HYAL1, SMOX, CDH3, SEC14L2, SERPINB12, AQP3, SERF1A, ITGA2, MALL, SACK1H, GUCA2A, AJUBA, EXPH5, SLC16A14, ENDOU, RNF208, RAPGEFL1, CRABP2, RHOF, TCAF2, PLEK2, KRT14, CFAP57, EFNA5, CIMIP2B, WNT9A, ANKRD22, SFN, SNAP47, GRHL1, PAK3, ITGB6, IL33, FUT2, NFIB, TMEM54, ALOX12, RTN2, SLC1A4, UTP4, LYPD6B, LGR4, GJA1, AADACL2, KIF21A, HAPLN3, USP2, ACOT6, GSTM2, CACNB2, SERINC2, PCDH7, NCKAP1, SLC5A1, FZD6, ALPK2, BTBD1, ITGA6, RORA, SCD, ID1, SCIN, ACSBG1, LYPD3, LGR6, EPGN, SCEL, NGF, PDZK1IP1, LIN54, ARHGEF5, RARRES1, DNAL1, SACK1B, RNF24, NT5DC3, FAM135A, TGM3, LIMK2, SPTLC3, OAT, CYB561, CLEC4F, EMP2, PTPN14, GDPD2, ART4, MOXD1, PPP1R13L, SQLE, CWH43, FRK, JMJD4, FGFR2, KRT16, FXYD3, OVOL1, MMP10, PPP1R14C, CHAC1, UCK2, GADL1, KRT10, DSC1, LRATD1, SDR16C5, PANK2, COQ10B, NINL, S100A16, CDCP1, TLCD3A, IL34, COL17A1, CALML3, BNIPL, CHIT1, SSX2IP, GCK, MMP14, NBEA, MYO1D, ANTXR2, F2RL1, SLC25A25, EMP1, ARL4A, LRBA, NCS1, ACER1, LY6G6C, EPCAM, SERPINB5, LMO7, ORM1, OSBP2, SLC6A4, GSTA1, ADRA1A, MLF1, LYSMD1, SUSD2, XRCC5, DLG5, YAP1, TMPRSS4, RANGAP1, LPAR3, TTC9, PLPP2, SERPINB2, PHYHIP, ACAD9, KRT77, LGALS7, SPRR1B, TAF13, PPL, HAS2, BPNT1, FGF13, ADGRG1, MMD, KLRC1, ACP3, SLC16A1, CAVIN3, P2RY10, EFNA1, DDX3Y, ALDH3B2, ADH7, HSPH1, ELOVL4, NHSL1, ROBO1, PKP1, CLCA2, LARGE2, WNK2, BPIFC, PLA2G5, TCEA3, ITPR3, ST14, IL22RA2, PTGES, FAT2, GRHL2, FGFBP1, GJB5, RNF39, SDC1, SLC44A4, UNC5B, UNC45A, KRT5, ACOX1, PDLIM7, SNAI2, SEMA3D, ABCC4, TSPAN8, FGF11, HOOK1, GNA14, FERMT1, ACSL5, EDIL3, TRIM29, ESRP2, FOSL1, CRISP3, P2RX2, FAM81A, GK5, HP1BP3, GCAT, CERS3, RIPK4, MID2, RAB25, AGO2, CAPSL, AFAP1L2, ANXA11, CDK18, TST, AMD1, ADGRF4, KIAA1217, GATA3, ITGB4, ATP8B1, CLIC3, OCLN, DUSP8, TRIB2, SCRN3, CXADR, SLC6A14, ECHDC2, PSAPL1, PLA2G2F, GPR55, AFDN, KRT17, TMEM45A, SH3YL1, SPINK5, LHFPL1, RRP9, IGFLR1, TUFT1, TLX1, MMP9, DGAT2, PROM2, ESRP1, KANK1, SLITRK6, WDR47, MESP2, CD9, SLCO2A1, TLCD1, CCL20, IGFBP3, CLCA1, KLF5, STARD10, EEIG1, CCR4, CTNNAL1, ANO1, RNASE1, EPHB4, CAP2, ENTREP1, KRT2, MARVELD2, SLC2A5, ACAD11, NOX1, ITGA3, BCL2L15, GPT, SLC27A2, CDC42EP1, ADARB1, RASSF9, KCTD1, DDB1, CST6, SPRY1, BMP2, SLC6A9, TPBG, PYY, EFNA3, GLB1L2, LIPM, PGF, VLDLR, S100A14, GNAI1, SLC35F2, KRTDAP, SLC2A12, LAMA3, TJP2, GFOD1, TNS4, EHD2, MACROD2, ZNF750, NUDT11, IL20RB, MAFF, SERTAD4, FOXN1, SULT2B1, DSC3, FGFR3, PARD6B, CNOT12, TPI1, BMPR1A, NCCRP1, MGLL, ALOX5, DSG2, EPPK1, AHNAK2, RHOD, CHL1, MAP2, BNC1, IL20RA, CLDN1, TJP1, CELSR1, KRT15, NUTF2, DSP, HSPB8, DARS2, MUC15, KRT24, CLDN4, FCRLB, GRHL3, ACKR4, SEMA5A, SLC24A3, PARD6G, EPS8L2, DPYSL2, PERP, PLSCR4, CCN1, CRISP1, ADH1A, LIPG, SERPIND1, CNKSR1, HSPA1A, KRTAP3-2, HNRNPLL, ATP9A, TAMALIN, GSDME, BBS9, MT4, LTC4S, HSPB1, PTK7, GPR87, MAL2, RYK, POPDC3, CCDC3, TFIP11, ABHD12B, ITPKC, CD207, LAMC2, DAPL1, ARRDC4, SERPINB7, IL1RAP, BBOX1, CXCL2, STXBP5L, DMKN, GSTA2, HINFP, TACSTD2, SLC9D1, RDH12, LRIG3, ANXA8, SACK1G, TUBB4B, MFSD2A, NIPAL2, IRF6, ELMO3, BAIAP2, ADAMTS1, ABCA12, FHIP1A, TMEM45B, NDEL1, RAPGEF5, POF1B, THEM5, NEO1, IL22RA1

Column: mmc1.xlsx-murine_SIG-DC_vs_Mo_Mac
Caption: Supplementary material
Genes (200): ST8SIA1, SLAMF9, CDKN2B, CCR9, SINHCAF, SLA2, MREG, EYA1, IFT57, TNNI2, PDIA5, OBSCN, RELB, KYNU, ACAP1, ATP1B1, DDR1, CHDH, SYNPO2, TMEM229B, FCRLA, SPIB, IFI44, PAQR5, STRBP, SPNS3, SCN4B, PIR, PLAAT3, CXXC5, NUDT17, CD7, PLEKHA5, CD96, ABCA5, CYP51A1, PGAM2, CACNB3, DNTT, TMED3, BCL11A, PACSIN1, KMO, ABHD6, LY75, ALDH1A2, PRRG4, CDC14B, SESN3, ADAM11, KIT, ROGDI, PTPRCAP, PRKCA, POGLUT1, SPSB1, GCA, HAVCR2, GPR174, CD300C, PSMD10, CCR7, PTCH1, JAML, EPHA2, GPR171, EPSTI1, GPR33, ACE2, BCL2L14, TMEM163, CCL22, LYNX1, LAD1, SCN3A, GNE, HAVCR1, BST2, SLC25A53, PLXDC1, ETS1, GRM8, RPL31, DSCAM, UPB1, CDH1, IL4I1, ARHGAP28, LAG3, TMTC2, PDZD4, CARD11, IL15RA, STAP2, CLEC4G, FFAR2, MVB12A, ST8SIA6, SLC41A2, GRIA3, FSCN1, HMGN3, CLNK, TSC22D1, PAFAH1B3, RAI2, LY6D, SRL, KLHL42, AP1S3, HEPACAM2, STRIP2, PNCK, IL7R, SLC44A1, CLPB, PDK3, HS3ST1, CTNND2, SH3BP4, CACNA1E, LRP8, STAT4, CARMIL1, TMEM123, IRF8, SNX22, GPR52, RPGRIP1, KLK1, ERMAP, IDI1, MTHFD2, MARCKSL1, MMP25, TCF7, NUCB2, MTSS2, CXCL16, XCR1, SLC2A3, SLAIN1, RNF122, SLC9A7, FFAR4, IL12B, DAP, KHK, DUSP9, PPIF, ANPEP, MCTP2, GCSAM, ERBB3, DCTN6, LPAR3, SEMA7A, DKKL1, TMEM231, SERPINB9, SLCO5A1, SRGAP3, SPINT2, LRRC1, CLEC9A, IL2RA, SLCO4A1, PTPRF, SUCNR1, SLAMF6, TTC39A, ZEB1, FADS2, CYB561A3, LGALS1, XKRX, RTN1, RGS12, ARHGEF40, PLA2G4F, NET1, SERINC5, CD200, SLC4A8, ADAM23, SUOX, PTPRS, TEX2, MYO1B, ADCY6, CD8A, CD8B, KDR, LY6S, SCUBE3, BLOC1S2, PLXNC1, EHF, RABGAP1L, TLR3

Column: mmc1.xlsx-murine_SIG-CLN_XCR1__migDC
Caption: Supplementary material
Genes (129): CHD7, CABLES2, DOCK9, NMT1, CSF1, EPSTI1, TXNDC17, ARHGEF12, CAND1, RNF19A, ITM2C, PBX1, PSMC5, NPR1, MTF1, DYNLL2, POLR2G, KCTD9, LAPTM4B, EML5, SLC44A1, SCPEP1, GNB4, CENPN, COLQ, TAPBPL, PSMD11, ITGB8, OPRD1, ABHD16B, EIF2S2, NFKBIB, P3H1, TBC1D14, SNN, KIF26B, STOML1, EML6, NETO2, VWA5A, PPP3CC, ABHD16A, SUV39H2, TAGLN2, NUP62, YES1, ARG2, DNAJA2, CPTP, GPR157, BCL2L14, SLC25A4, GALNT7, GYS1, PLAT, DSCAML1, RRAGD, VCP, PRKCQ, F11R, RAB23, GYG1, STYX, RHOC, CMTM6, ATMIN, GCLC, MICALL1, KPNA3, PRCC, CLIP1, DHRS11, ACE2, SP140, ENDOD1, TOR1AIP2, KCNN1, CFAP184, DGKK, GPC1, GADD45B, TCF3, LZTS2, SLC60A1, ETF1, IDI2, BRCA1, SRC, GLCCI1, HP1BP3, NXN, EBI3, PSMD7, NPLOC4, PLAAT3, ITK, SAMD4B, PSMC4, HSD3B7, PCGF5, HSPB6, ARHGAP8, SPRR4, DAAM1, IL4R, GPR33, CCNG2, JAG1, RAB22A, MTHFD2, AP3M2, TTC39A, PALS1, JOSD1, GTPBP4, SLC18A1, ZNF318, NCOA7, TNFRSF4, ENO2, IL12B, PDGFA, STXBP1, TMBIM4, PTPN21, PSMC6, NSFL1C, ZWINT, CD3G

Column: mmc1.xlsx-murine_SIG-SP_XCR1__LT-DC
Caption: Supplementary material
Genes (89): HTR7, MS4A1, HELLS, FNBP1, PTPN18, ARHGAP18, CLNK, GPR33, DKK3, FAM149A, MRPL42, GRAMD2A, EEFSEC, HINT1, ADAM19, DHX40, NAAA, PSMB5, SLC8B1, SYNRG, FUCA1, TMSB10, GCSAM, ITGA8, CD36, FNIP2, ST3GAL5, USP22, MAP2K6, ECE1, SLC71A1, RAB43, XCR1, ADGRF5, UNC119B, PLCE1, PPT1, DBN1, TLR3, NOTCH4, SLAMF8, LRRC40, FZD1, STRBP, ATP5IF1, CDK14, PDIA5, P3H2, FNDC7, HEPACAM2, ITPRIPL1, SRSF11, ITGAE, GP2, GCLC, CYCS, WDFY4, CDH23, SLC4A7, CENPV, CLTRN, PLEKHA5, PPEF2, SERPINB8, RPS29, CXCL9, GUSB, TXNDC15, PSAP, HAVCR2, LRRC18, CLEC1A, SDAD1, CCSER1, PDE1B, CNR2, FNDC5, RPS12, NAA35, SNX22, EEF1B2, CAMK1D, ARSB, MINDY3, ARHGAP42, MCTP1, ALMS1, BTLA, SH3PXD2B

Column: mmc1.xlsx-murine_SIG-SK_Mac
Caption: Supplementary material
Genes (52): PRUNE2, AQP1, B3GNT3, HRH1, DAB2, STARD8, CORO2B, PPBP, TBL3, CCL8, ETV1, COPA, GNAT3, EDNRB, CPA3, COLEC12, PMP22, FABP3, HDAC5, FOLR2, REPS2, NME4, STAB1, SLC6A8, P2RY12, SELENBP1, CMA1, RNASE4, GPRC5B, TMEM37, TM4SF19, CNRIP1, GAS6, C1QTNF1, C4B, ENPEP, CABLES1, CP, OPHN1, IGFBP4, PEG10, ATP6V0D2, ADAMTSL5, DNM1, GPR34, RAB11FIP5, PF4, TMOD1, TNFRSF17, LYVE1, SORBS3, TRPV4

Column: mmc1.xlsx-murine_SIG-SP_RPM
Caption: Supplementary material
Genes (506): TGM1, WDFY2, GSTA4, ATP13A3, GPR65, SH3BGRL2, CTSD, MARCHF6, TMTC1, STARD5, ACER3, CD38, TGFBR2, CD86, BLVRB, CD48, MYBPC1, RABGGTA, DHRS3, C6, ENTPD1, LRP1, TSPAN15, HS3ST2, MPZL1, SLC39A12, CD55, TMEM208, LPCAT2, SLC16A7, CMTM3, ATP10D, LMBRD2, PITPNM2, FHOD1, C1QB, CASP12, SLC45A3, LRIG2, HJURP, CD302, MCCC1, RREB1, ENGASE, CSF1R, SLC39A8, IL18, RAB3IL1, MRC1, IL18BP, AGMO, SLC40A1, LYPLAL1, PON3, DHRS1, ITGA9, DNAJB7, BTBD19, TNFRSF14, PCYOX1, SLC43A2, KBTBD12, VPS26C, P2RX4, TPP1, SNX14, SLC38A7, RGL1, MARCHF3, B4GALT4, FCGRT, MRAP, ACOT11, USP12, UNC5A, PIKFYVE, CTSF, CPQ, HACD3, SNED1, CENPO, SAMD4A, CMTM4, ARSG, PLPP3, PLBD2, NR1D2, SIRPA, SLC38A6, VSIG10L, GPD1, SUCLG2, BCO2, ACP5, ARL6IP1, FSD2, ITCH, LGALS3BP, KCNQ1, GLIS3, GSAP, TBC1D2B, MS4A14, COQ10A, GPR160, ING4, ZFP90, KCNJ16, RIT1, NR1H3, SLCO2B1, ARHGAP25, RENBP, USP21, DYRK2, TDRKH, TMEM87B, CRPPA, SGTB, HK3, IFI27, SLC12A7, INPP4B, HEBP1, TPMT, MYO9A, B3GLCT, ADA, FAM13A, P2RY13, PIK3C2A, DOCK7, CD5L, P4HA1, ABCA1, CPNE4, NHLRC3, HEXB, TECPR2, MAF, SELENOP, GALC, NIPA2, ARHGEF2, C2, HSD17B12, UGCG, S1PR3, TATDN3, NOS1, RRAGC, IGF1, MMP13, PTK2, CYSLTR2, UCP3, SLC8A1, MS4A7, MITF, CCL24, TMEM26, PHYHD1, AAGAB, TMEM106A, APH1B, ASAH1, ARL14, DNAJB13, GALNT3, DCAF6, BANK1, PYGB, PACC1, UAP1L1, SATB2, ABCC5, MTR, ATP8A1, CEMIP2, ST6GALNAC2, RNASEL, ANGPTL4, DCBLD1, CEP68, PRDX1, SNX13, DLC1, ABL1, POR, MAN2A1, RIMS3, PAOX, PKP4, PCOLCE2, PNPLA7, ARHGAP39, TPRA1, WWP1, ARSK, FAN1, MR1, DOCK4, TC2N, KCNJ10, CTNND1, PECAM1, SLC37A2, P2RX7, SOCS5, ADHFE1, LAP3, RPS6KC1, MOGAT1, GBGT1, MFSD1, MAFB, CYB5R1, CREG1, CEP290, APOE, ADCY3, ANO6, FLCN, CFP, C1QA, FAM234A, GLUL, RMI1, CRYZ, ACP2, NID2, MYO10, ARSI, SPIC, ACSL3, SLC7A2, NFASC, ULK2, ADRB1, HCAR2, SLC48A1, HPN, SLC25A36, VAV2, RPS12, SCAMP5, PPARGC1B, TFPI, COL14A1, NEU1, PDGFC, SLC17A5, MGAT5, HS6ST1, SLC16A6, ABCC3, IL1A, PGAP1, PNISR, DST, PLA2G15, PDGFB, GARNL3, DMXL2, PPP1R13B, NAGK, MFSD11, PPARG, TMX1, TMEM14C, SKP2, PILRA, RBM7, SLC30A1, GALNT6, TTYH2, IMPACT, FRMD4B, MCF2, ITGB5, HYCC1, TK2, KLF7, OSGIN1, TBXAS1, ADAMDEC1, UBD, SYNE2, CERK, ENPP1, EPOR, ABHD12, RASA1, MAVS, ARAP3, TBC1D22A, GTF2IRD1, TEF, VSIG4, PALB2, OPTN, SLC1A3, C1QC, BLVRA, FGF1, SLC6A1, DYSF, CKLF, ETS2, HPGDS, CISD2, SLC9A9, OCRL, DIP2C, CGRRF1, VAMP5, WDFY3, SLC16A9, SNX31, KCNA2, FPR1, RIPK3, BEND6, ABCB4, BBS7, GCLM, RXRA, SASH1, ITM2B, ADAP2, ALDH6A1, GDPD1, PITPNC1, SNX25, KCTD6, RASGEF1B, TCN2, RNF135, SH3BP5, SNUPN, A4GALT, LIPA, SDCBP, OXCT1, PLOD1, PLD3, ARRB2, PLPBP, LRRN3, CNDP2, CCDC93, YAF2, TFEC, APPL2, PIGZ, ERLIN2, TIMD4, DNASE2, RNF2, SIPA1L1, IFFO1, KIDINS220, VCAM1, MYO7A, ACOT4, ANXA9, UMPS, CAMK1, LEPROT, SEMA6A, KIF13A, NDFIP1, CRIP2, ITSN1, PPP1R9A, RUSC2, CLN3, CTSB, RHOBTB1, LRP6, ENPP2, SGK1, ERMP1, JUP, TYW3, C5AR2, SLIT1, TLR4, LRP5, CD14, EHD1, CBLN1, COMT, HPRT1, FEZ2, BTAF1, GFRA2, ALDH1L1, CMKLR1, TPCN2, TCF7L2, CTSC, SIGLEC1, AKR1B10, FER, NINJ1, DENND1A, SLC11A1, POGLUT3, CEPT1, KCNK13, RBBP8, AXL, CLEC1B, KCNJ2, CCR3, PLEKHM2, PAQR9, CMBL, MARCHF8, ANK2, RAB20, HMOX1, ASPA, ADGRL2, PLA2G4A, RNF141, FLACC1, TNS3, ETV5, SDC3, CNKSR3, MERTK, ADGRE1, NCOA4, DRAM2, SGIP1, LRP12, STK39, SLC7A7, SSH3, ETV1, TEP1, KCNJ9, CLEC6A, NFXL1, TSPAN4, GNA12, STARD9, RGL3, HPGD, PON2, SLC20A2, PRRG1, TIMP2, TADA2A, LRRC25, PLXNA1, LAPTM4A, WDR12, CELA1, TMEM65, RTN3, DSE, SLC45A4, SNX24, MAPK8, DENND2D, NR2F6, TANC2, ATXN1, AGAP1, PYROXD2, RAVER2, ARHGAP26, ITGAD, TPPP, LPL, GSDME, LMBRD1, ATP13A2, PRPSAP2, PTGIS, DDIT4, KIF13B, GPC4, BTN3A3, TMEM141, MMP27, LGMN, OTUB2, SLC15A2, BCKDHB, DLG2, SLC16A10, PTPRM, DGKI, COX16, MICU3, ASRGL1, CD163, IPMK, RCC1, SLC7A8, SLC29A1, RAP1GDS1

Column: mmc1.xlsx-murine_SIG-BD_cMo
Caption: Supplementary material
Genes (45): MMP8, ZBP1, SORL1, DAXX, SLFN5, PDE7B, MTUS1, ZFYVE9, NIN, NFE2, GSR, DCLRE1B, SERPINB10, F10, MOCS1, RARA, TMEM71, BMX, SLC35C1, C3, DCK, PLOD3, CD177, CMPK2, PADI4, FN1, ARHGEF37, APOC2, RNPEP, HP, EIF2AK2, VPS13C, OAS3, ACE, PYHIN1, TMEM38B, FRY, CCDC125, DGKG, ATP1A3, RNF213, LYL1, MSRB1, SMPDL3A, PLCB1

Column: mmc1.xlsx-murine_SIG-BD_ncMo
Caption: Supplementary material
Genes (125): STAT5B, TTC7B, SSH2, ABCA7, MSRB1, TMC6, RRAS, TLN1, CEACAM1, NOTCH2, ABI3, GSR, DUSP16, CCND3, RASA3, LILRA5, IL17RA, SPATA13, PLEKHG3, RNF144A, S1PR5, KRT80, SVIL, FMNL1, SQOR, ZFYVE9, PPP2R5A, ZBTB7B, DGKG, FLNA, TPPP3, TMEM164, NCOR2, CCDC88C, CEBPB, EFCAB9, CPD, RARA, PGLYRP1, GJB2, FOXK1, SMPDL3A, SAXO6, NFE2, SSTR4, ARHGEF37, POU2F2, MAP3K5, IL31RA, ATG4D, CD244, B4GALT5, SUSD3, PLOD3, SLC37A3, L1CAM, LYL1, AGPAT4, MAP3K15, EMILIN2, UNC119, MTUS1, ZBTB16, MS4A4A, KLF3, IFITM1, SLC16A3, GNGT2, PHOSPHO1, PTPN12, ENO1, MEF2D, TIAM2, SMPDL3B, THBD, PITPNM1, ELMO2, IKZF3, ITGAL, NUPR1, CD300LD, PAG1, BCL2, STK38, XDH, VEGFC, KLF13, CYTH3, FRY, LDLRAD3, SPN, EIF4EBP1, FABP4, LPCAT4, CCDC125, HP, BMX, FGR, CCM2, NCF2, RASSF5, TGFBR3, ATP1A3, DNAH12, APOC2, CX3CR1, NADK, ACE, CAMKK2, SERPINB10, HIP1, XYLT1, GRK5, ARHGEF1, TBX6, STK10, SMAD3, RBPMS, ITGAM, XTBD1, ARHGEF10L, STK24, RAP1GAP2, PTK2B, HEG1

Column: mmc1.xlsx-murine_SIG-Mo_Mac_vs_DC
Caption: Supplementary material
Genes (255): PLCB1, PI16, ACER3, TNFRSF21, MEGF9, PPARG, BHLHE41, LILRA5, AGMO, HGSNAT, F13A1, LBP, SEMA6A, PLA2G7, APOC2, GBP7, POU2F2, TSPAN4, THBS1, MLKL, C2, STK10, CSF3R, XDH, THBD, DGKG, PTGS1, STARD8, FRY, RNF213, CTSK, IL1A, GAS6, GPX3, SCAMP5, DHX58, ARFGEF1, C1QB, DRAM2, GLIS3, TPPP3, ARHGAP10, HOPX, SLC45A3, CD177, KLF10, TMEM164, ASPA, PLOD1, MOCS1, SMPDL3A, WDFY3, RNASE4, DPT, VPS13C, TSLP, CCL8, ABCA1, ARHGEF37, ADAP2, FEZ2, PLXNB2, A4GALT, IFNB1, AOAH, LONRF1, ENPEP, GAB1, CCL24, LRP1, FAM234A, HACD4, CEBPB, LYVE1, CD93, HMOX1, SLC16A10, GDF15, CLEC5A, MERTK, ITGB5, DMXL2, SH3BP2, CNKSR3, MAP3K15, MTUS1, PILRA, MAN2A1, GDPD1, CLEC4D, SCNN1A, CD300LB, SLC16A3, ABCC3, APOE, SLCO2B1, SIGLEC1, CPA3, SLC7A8, CD14, ATG7, MS4A7, SELENOP, TIAM2, SERPINB10, METRNL, PDGFC, PLPP3, CEPT1, CNDP2, MGST1, GALNT6, COX18, S1PR5, C1QA, DENND1A, CCL7, APOC1, PF4, HPGD, CLEC4E, FGD4, PROS1, HIP1, GSTM1, ZSWIM6, CTSC, NFE2, CD34, PDE7B, LUM, MMP8, VCAN, CMPK2, TNFRSF1A, MYOC, COPA, RARA, C5AR1, P4HA1, OAS3, PITPNC1, CEBPD, PGD, CAMK2D, MS4A4A, ATP6V0D2, MAFB, REPS2, PCOLCE2, SEC14L1, ANO6, SAXO6, PADI4, RNPEP, EDNRB, MFAP5, HP, SNX27, CD302, ACE, PLOD3, COLEC12, TNFSF18, BMX, ATRN, TLR8, XYLT1, SLFN12, SGMS2, MSR1, GLUL, ABCD2, ETV1, LCN2, FPR1, F10, CD84, C4B, CFH, PLA2G15, ITGA9, SLC38A6, SMPDL3B, CCDC125, PCOLCE, TMEM26, GSR, WWP1, SELENBP1, TFPI, TMEM38B, PMP22, ECM2, CLEC1B, CMBL, MGAT5, PHOSPHO1, EMILIN2, TLR4, GPNMB, FOLR2, C1QC, SMOX, ARRDC3, ENPP2, RAB20, FER, IGF1, MAF, BIN2, TFEC, TMEM65, XPO7, CCL2, SLC35F5, DOK3, OXR1, ALOX5, CD55, TNFAIP6, POSTN, MMP13, TMEM37, SLC16A6, C3, IL10, SLC11A1, NR1D1, RAVER2, RAB3IL1, MSRB1, FCGR1A, DCLRE1B, HGF, TCN2, SLC16A7, ZFYVE9, TENT5A, SLC7A2, CMKLR1, ABCC5, RAP1GAP2, SQOR, ASPN, CD300E, STAB1, EFEMP1, WLS, MS4A14, CYP39A1, SLC40A1, TBC1D2B, COL14A1, MGP
